Source: Rummagene, which extracts columns of genes from supplementary tables. Genes are given as human symbols even where the study used another organism, and not in the table's order.

Genes (94): AHCTF1 AURKA AURKB BAZ1B BOD1 BUB1 BUB1B BUB3 CBX1 CBX3 CBX5 CENPF CENPM CHAMP1 CKAP5 CLASP1 CLASP2 CLIP1 CSNK1A1 DCTN1 DCTN2 DCTN3 DCTN5 DNMT1 DYNC1I1 DYNC1LI1 DYNLL1 DYNLT3 HELLS KIF18A KIF2C KNL1 KNSTRN KNTC1 MACROH2A1 MAD1L1 MAD2L1 MAPRE1 MKI67 MTA2 NCAPD2 NCAPD3 NCAPG NCAPG2 NCAPH NDC80 NDEL1 NGDN NUDCD2 NUP107 NUP133 NUP37 NUP43 NUP85 OIP5 PAFAH1B1 PDS5A PDS5B PHF6 PLK1 PPP1CC PPP1R12A PPP2CA PPP2CB PPP2R1A PPP2R2A PPP2R5C PPP2R5D PPP2R5E RAD21 RANGAP1 SEH1L SEPTIN6 SEPTIN7 SIN3A SMC1A SMC3 SPAG5 SPC24 SPC25 SPDL1 STAG2 SUGT1 SUMO2 TP53BP1 TPR TTK WAPL WDHD1 XPO1 ZNF207 ZW10 ZWILCH ZWINT
Column: rsob170099supp3.xlsx-Sheet1-Gene_names
Caption: Table S2

Genes (41): ACLY AIFM2 ANTXR1 ARHGAP35 ASH2L ATP2B1 BOD1 CCNT1 CD276 CDC42BPB CNOT10 DDX55 DNMBP DYNC1I1 HAUS6 ITGA6 IVD KIF5B KLHL22 LTN1 MTOR MYO1B NDC80 NGLY1 OSBP2 PPP1R13L RCN2 SCAMP4 SCFD1 SETD1A SLC27A2 SMG6 SMOC1 STXBP2 STXBP3 TRAPPC10 TRAPPC11 VCPIP1 WASHC4 WASHC5 XPO6
Column: rsob170099supp2.xlsx-BOD1_significantInteractors-Gene_names
Caption: Table S1

Paper: PMC5717335
